Paper: PMC7836110 (part 2 of 2)
Source: Rummagene, which extracts columns of genes from supplementary tables. Genes are given as human symbols even where the study used another organism, and not in the table's order.

Column: media-1.xlsx-RBD_binding_screen-TSS; media-1.xlsx-TFRC_screen-TSS
Genes (2016): AADACL2 AADAT AAK1 AANAT AARS1 AARS2 AASS ABCC2 ABCC8 ABCC9 ABCE1 ABCG1 ACACA ACAD8 ACADS ACADSB ACAN ACAT1 ACAT2 ACCS ACE2 ACOT13 ACOX1 ACP1 ACP2 ACP3 ACP6 ACSL1 ACSL3 ACSL4 ACSS2 ACTR2 ACVR1 ACVR1B ACVR1C ACVR2A ACVR2B ACVRL1 ACY1 ACYP2 ADAM33 ADAMTS5 ADCK1 ADCK2 ADCK5 ADH1B ADH1C ADH4 ADH5 ADORA1 ADORA2A ADORA2B ADRA1A ADRA1B ADRA1D ADRA2A ADRA2B ADRA2C ADRB1 ADRB2 ADRB3 ADSS1 AFG3L2 AGTR1 AGTR2 AGXT AGXT2 AHCY AK1 AK2 AK3 AK4 AK5 AK7 AK8 AKAP1 AKAP10 AKAP11 AKAP13 AKAP14 AKAP4 AKAP5 AKAP6 AKAP7 AKAP8 AKAP8L AKAP9 AKR1A1 AKR1B1 AKR1B10 AKT1 AKT2 AKT3 ALAS1 ALAS2 ALDH18A1 ALDH1A2 ALDH1B1 ALDH1L1 ALDH3A1 ALDH3A2 ALDH3B1 ALDH4A1 ALDH5A1 ALDH9A1 ALK ALLC ALOX5 ALPG ALPI ALPK1 ALPK3 AMHR2 AMT AMY2A AMY2B ANKK1 ANXA2 ANXA3 ANXA5 APCS APOE APRT ARAF ARF1 ARF4 ARHGAP26 ARL1 ARL3 ARL5B ARPC1B ARPC4 ARPC5 ARSA ART1 ASGR2 ASPA ASRGL1 ASS1 ATM ATOX1 ATP1A1 ATP2A1 ATP2C1 ATP5F1B ATP5F1C ATP6V1A ATP6V1B2 ATP6V1C1 ATP8A1 ATR AURKA AURKAIP1 AURKB AURKC AVPR1A AVPR1B AVPR2 AXL AZGP1 B4GALT1 B4GALT2 B4GALT3 B4GALT4 BACE1 BAG1 BAIAP2L1 BCAT2 BCKDK BCR BDKRB2 BGLAP BHMT BHMT2 BLK BLVRB BMP2K BMPR1A BMPR1B BMPR2 BMX BPHL BPI BRAF BRD3 BRDT BRSK1 BRSK2 BST1 BTK BUB1 BUB1B C17orf75 C1QA C1QB C1QC C1R C1S C3 C5 C8G CA1 CA10 CA11 CA12 CA13 CA14 CA2 CA3 CA4 CA5A CA5B CA6 CA7 CA8 CA9 CACNA1A CACNA1B CACNA1C CACNA1D CACNA1I CACNA1S CACNA2D1 CACNA2D2 CACNB1 CACNG1 CALM1 CALM2 CALR CAMK1 CAMK1D CAMK2A CAMK2B CAMK2D CAMK2G CAMK2N1 CAMK4 CAMKK1 CAMKK2 CAMKV CAMLG CAMP CANT1 CAPN1 CAPNS1 CARTPT CASK CASP7 CASR CAVIN3 CAVIN4 CBR1 CBS CCKAR CCL8 CCR5 CCT3 CD1A CD1D CD209 CD247 CD33 CD3D CD3E CD3G CD4 CD46 CD52 CD55 CD80 CDA CDC14A CDC14B CDC25A CDC25B CDC25C CDC42BPA CDC42BPB CDC42BPG CDC42SE2 CDC7 CDH5 CDK1 CDK10 CDK11A CDK12 CDK13 CDK14 CDK16 CDK17 CDK18 CDK19 CDK2 CDK20 CDK3 CDK4 CDK5 CDK5R1 CDK5R2 CDK7 CDK8 CDK9 CDKL1 CDKL2 CDKL5 CDKN1A CDKN1B CDKN1C CDKN2B CDKN2D CDKN3 CDO1 CEACAM5 CEL CELA2A CERK CES1 CFB CFD CFL1 CFTR CHD1 CHEK1 CHEK2 CHIA CHIT1 CHKA CHKB CHM CHRM1 CHRM2 CHRM4 CHRM5 CHRNA1 CHRNA2 CHRNA3 CHRNA4 CHRNA5 CHRNA6 CHRNA7 CHRNA9 CHRNB1 CHRNB2 CHRNB3 CHRNB4 CHRND CHRNE CHRNG CHUK CIB2 CILK1 CINP CIT CKB CKMT2 CKS2 CLC CLCN2 CLEC3B CLK1 CLK2 CLK4 CLPB CLPP CLPS CLPX CMA1 CMAS CMPK1 CNKSR1 CNKSR3 CNR1 CNR2 COL2A1 COMP COMTD1 COQ8A COQ8B COX5A COX5B COX6A2 COX7A1 COX7B COX7C COX8A COXFA4L2 CP CPA1 CPB1 CPD CPE CPO CPS1 CPT2 CRAT CRH CROT CRP CRPPA CRYBB1 CRYZ CS CSAD CSF1R CSF2RA CSF2RB CSK CSNK1A1 CSNK1A1L CSNK1D CSNK1E CSNK1G1 CSNK1G2 CSNK1G3 CSNK2A1 CSNK2A2 CSNK2B CTDNEP1 CTDP1 CTDSP1 CTDSP2 CTDSPL CTH CTLA4 CTNS CTRB1 CTSF CTSG CTSH CTSK CTSS CTSV CUBN CUTA CXCL10 CXCR1 CYB5A CYB5B CYB5R1 CYC1 CYGB CYP2C18 CYP2C8 CYP2C9 CYP2D6 CYP3A5 CYP4A11 CYSLTR1 CYTH2 CYTH3 DAO DAPK1 DAPK2 DAPK3 DAPP1 DARS1 DARS2 DBF4 DBH DCD DCK DCLK2 DCLK3 DCPS DCTD DCXR DDAH1 DDAH2 DDC DDR2 DDX39B DECR1 DGKA DGKB DGKD DGKE DGKG DGKI DGKK DGKZ DGUOK DHCR7 DHFR2 DHPS DHRS11 DHRS4 DLAT DLD DMPK DNASE1 DNPEP DNTT DOK1 DOLPP1 DPH5 DPP4 DRD1 DRD2 DRD3 DRD4 DRD5 DSTN DSTYK DTYMK DUSP10 DUSP11 DUSP12 DUSP15 DUSP16 DUSP18 DUSP19 DUSP2 DUSP21 DUSP22 DUSP23 DUSP3 DUSP6 DUSP8 DUT DYRK1B DYRK2 DYRK3 DYRK4 EARS2 ECE1 EDA EEA1 EEF2K EFNB2 EGFR EGLN1 EGLN3 EHHADH EIF2AK1 EIF2AK2 EIF2AK3 EIF2AK4 ELANE ELOVL4 ELP1 ELSPBP1 EN2 ENOPH1 ENPEP ENPP1 ENPP2 EPHA1 EPHA2 EPHA3 EPHA4 EPHA5 EPHA6 EPHA7 EPHA8 EPHB1 EPHB2 EPHB3 EPHB4 EPHB6 EPHX2 EPM2A EPN1 EPRS1 EPX ERBB2 ERBB3 ERBB4 ERN1 ERN2 ERO1B ESD ETFDH ETNK1 ETNK2 EXTL2 F10 F11 F13A1 F2 F2R F5 F7 F9 FAAH FABP6 FADS1 FAH FARS2 FARSA FARSB FASTK FBP1 FBP2 FCER1A FCER1G FCGR3A FCGR3B FCRL2 FCSK FDX1 FDXR FECH FES FGA FGB FGF4 FGFR1 FGFR2 FGFR3 FGFR4 FGG FGGY FGR FLT1 FLT3 FLT3LG FLT4 FN3K FN3KRP FNTA FNTB FOLH1 FOLR2 FPGS FPR1 FRK FSHR FST FTH1 FTL FYN G6PC1 G6PC2 G6PC3 GAA GABBR2 GABRA1 GABRA2 GABRA3 GABRA4 GABRA5 GABRA6 GABRB1 GABRB2 GABRB3 GABRD GABRE GABRG1 GABRG2 GABRG3 GABRP GABRQ GABRR1 GABRR2 GABRR3 GAD1 GAD2 GADL1 GAK GALE GALK1 GALM GAPDHS GART GCA GCAT GCDH GCGR GCH1 GCK GCSH GDI1 GET3 GFER GFUS GGCX GGPS1 GIT1 GIT2 GK GK2 GK5 GKAP1 GLA GLDC GLIPR2 GLP1R GLP2R GLRA1 GLRA2 GLRA3 GLRB GLRX GLRX2 GLS GLS2 GLTP GLUD1 GLUD2 GLUL GLYAT GLYATL2 GM2A GMDS GMPR GNB1 GNE GNG2 GNGT1 GNLY GNMT GNPDA1 GNRHR GOT1 GOT2 GP1BA GP9 GPD1 GPR18 GPT2 GPX1 GPX2 GPX3 GPX5 GPX7 GPX8 GRIA1 GRIA2 GRIA3 GRID1 GRID2 GRIK2 GRIK3 GRIK4 GRIK5 GRIN1 GRIN2C GRIN2D GRIN3A GRIN3B GRK1 GRK2 GRK3 GRK4 GRK5 GRK6 GRK7 GRM2 GRM8 GSK3A GSK3B GSR GSS GSTA2 GSTA3 GSTA5 GSTK1 GSTM4 GSTO1 GSTO2 GSTT2 GUCY2C GUCY2D GUCY2F GUK1 GUSB GYG1 GZMB HACD1 HACD2 HADH HADHA HAGH HAL HAO1 HAO2 HARS1 HASPIN HBG1 HCK HCN2 HCRT HDC HEXB HGS HIBADH HIBCH HIF1AN HINT1 HIPK1 HIPK2 HIPK4 HK2 HK3 HLA-A HLA-B HLA-DQA2 HLA-DRB1 HMGCL HMGCR HMGCS1 HNMT HPD HPGDS HPRT1 HPX HRH2 HRH3 HRH4 HS3ST1 HS3ST3A1 HSD11B2 HSD17B10 HSD17B11 HSD17B6 HSD17B8 HSPG2 HTR1A HTR1B HTR1D HTR1E HTR2A HTR2B HTR2C HTR4 HTR6 HTR7 HUNK IARS1 IARS2 IDE IDH3B IDH3G IFNAR2 IFNGR1 IFNGR2 IGFBP7 IGSF10 IKBKB IKBKE IKBKG IL2RB IL3RA IL6R ILK ILKAP IMPA1 INPP1 INPP5A INPP5D INPP5E INPP5J INPP5K INPPL1 INS INSR INSRR IP6K1 IP6K2 IP6K3 IRAK1BP1 IRAK2 IRAK3 IRAK4 IRGC ISG20 ISYNA1 ITGA2B ITGA4 ITGAL ITK ITPA ITPK1 ITPKA ITPKB ITPKC IYD JAK1 JAK2 JAK3 JAKMIP1 KARS1 KAT2A KAT5 KCNA1 KCNA4 KCNC4 KCND2 KCND3 KCNE1 KCNH6 KCNH7 KCNJ1 KCNJ11 KCNJ12 KCNJ3 KCNJ5 KCNJ6 KCNJ8 KCNK1 KCNK2 KCNK3 KCNK6 KCNMA1 KCNMB1 KCNMB3 KCNMB4 KCNN1 KCNN2 KCNN3 KCNN4 KCNQ1 KCNQ2 KCNQ3 KDM5D KDR KHK KIDINS220 KIF1A KIF3B KIF5B KIT KLK6 KRT12 KRT7 KSR1 KSR2 KYAT1 KYAT3 KYNU LAMTOR3 LAP3 LARS1 LARS2 LAT LATS1 LATS2 LCK LCMT1 LCMT2 LCN2 LCN9 LCT LCTL LDHAL6A LDHAL6B LDHC LGALS2 LGALS9 LGSN LHCGR LHPP LIAS LIMK2 LIPA LIPF LIPJ LIPT1 LMAN1 LMTK2 LMTK3 LPA LPL LRAT LRP1 LRRK1 LRRK2 LSM6 LSS LTA LTA4H LTC4S LTF LTK LY96 LYN LYZ M6PR MADD MAGI2 MAGI3 MAK MAN1A1 MAN1B1 MAN2A1 MAOB MAP1A MAP2K1 MAP2K2 MAP2K3 MAP2K4 MAP2K5 MAP2K6 MAP2K7 MAP3K1 MAP3K10 MAP3K12 MAP3K14 MAP3K15 MAP3K19 MAP3K2 MAP3K20 MAP3K3 MAP3K4 MAP3K5 MAP3K6 MAP3K7 MAP3K8 MAP3K9 MAP4K1 MAP4K2 MAP4K3 MAP4K4 MAP4K5 MAPK1 MAPK10 MAPK11 MAPK12 MAPK14 MAPK15 MAPK3 MAPK4 MAPK6 MAPK7 MAPK8 MAPK8IP2 MAPK8IP3 MAPK9 MAPKAPK2 MAPKAPK3 MAPKAPK5 MAPKBP1 MARCKS MARK1 MARK4 MASP2 MAST2 MAST3 MASTL MAT1A MAT2A MATK MB MBL2 MC2R MCCC1 MCCC2 ME2 ME3 MED1 MELK MERTK MET METAP1 METAP2 MGAM MGST1 MGST2 MGST3 MINK1 MINPP1 MLKL MMAA MMAB MMACHC MME MMP1 MMP10 MMP11 MMP12 MMP13 MMP16 MMP17 MMP19 MMP24 MMP25 MMP27 MMP28 MMP3 MMP7 MMP8 MMUT MOCOS MOK MOS MPRIP MR1 MS4A1 MS4A2 MSRA MST1R MTAP MTFMT MTM1 MTMR1 MTMR10 MTMR11 MTMR12 MTMR14 MTMR2 MTMR3 MTMR6 MTMR7 MTMR8 MTMR9 MTNR1A MTNR1B MTOR MTR MTRR MTTP MUC2 MUSK MVK MYH14 MYL6B MYLK2 MYLK4 MYO1D MYO3A MYO3B NADSYN1 NAGA NAGK NAGLU NAGPA NAPB NARS1 NARS2 NCAN NCOA5 NDST1 NDUFA1 NDUFA10 NDUFA11 NDUFA12 NDUFA2 NDUFA5 NDUFA6 NDUFA7 NDUFA8 NDUFAB1 NDUFB1 NDUFB10 NDUFB3 NDUFB4 NDUFB5 NDUFB6 NDUFB7 NDUFB9 NDUFC2 NDUFS1 NDUFS2 NDUFS3 NDUFS4 NDUFS6 NDUFS8 NDUFV2 NDUFV3 NEDD8-MDP1 NEK1 NEK10 NEK11 NEK2 NEK3 NEK4 NEK5 NEK6 NEK7 NEK8 NEK9 NEU1 NFS1 NGB NGF NID1 NIM1K NISCH NLK NME2 NME3 NME4 NME5 NME6 NME7 NMNAT1 NMNAT3 NMRAL1 NMT1 NMT2 NNMT NNT NOXO1 NPC1L1 NPPB NPR1 NPR2 NPR3 NPSR1 NPY2R NQO2 NR1H2 NR1H4 NR1I2 NR1I3 NR3C2 NRBP1 NRBP2 NRGN NRIP1 NRK NSDHL NT5C NT5C2 NT5M NTRK1 NTRK2 NTRK3 NTSR2 NUAK1 NUAK2 NUCKS1 NUDT9 OAS1 OAT OAZ2 OBSCN ODC1 OGDH OGFOD1 OGFOD2 OPLAH OPRD1 OPRK1 OPRM1 OTC OXCT1 OXCT2 OXSR1 OXT OXTR P2RY12 P2RY2 P3H1 P3H2 P3H3 P4HA1 P4HA2 P4HB P4HTM PACSIN2 PACSIN3 PADI1 PADI2 PADI3 PADI4 PADI6 PAEP PAH PAICS PAK2 PAK3 PAK4 PAK5 PANK2 PANK3 PANK4 PANX1 PAPOLA PAPSS1 PARK7 PARP15 PARS2 PASK PBK PCBD1 PCK1 PCMT1 PCSK1 PCSK2 PCTP PCYT1A PCYT1B PDC PDE10A PDE11A PDE3A PDE3B PDE6G PDE6H PDE7A PDE7B PDE8B PDE9A PDF PDGFRB PDHA1 PDHA2 PDHB PDIK1L PDK1 PDK2 PDK3 PDK4 PDLIM5 PDP1 PDP2 PDPK1 PDPR PDXDC1 PDXK PDXP PEAK1 PECR PFAS PFKFB1 PFKFB2 PFKFB3 PFKFB4 PFKP PFN1 PFN2 PGA3 PGAM2 PGD PGGT1B PGK1 PGK2 PHGDH PHKA1 PHKA2 PHKB PHKG1 PHKG2 PHOSPHO1 PHOSPHO2 PHPT1 PHYH PI4K2A PI4K2B PI4KA PI4KB PICK1 PIGA PIK3C2B PIK3C2G PIK3C3 PIK3CA PIK3CB PIK3CD PIK3CG PIK3R1 PIK3R3 PIK3R4 PIK3R5 PIKFYVE PIM1 PIM2 PIM3 PINK1 PIP PIP4K2A PIP4K2B PIP4K2C PIP5K1A PIP5K1B PIP5K1C PIP5KL1 PIPOX PITPNA PKDCC PKIA PKIG PKLR PKMYT1 PKN2 PKN3 PLA2G2D PLA2G2E PLA2G7 PLAU PLAUR PLCL1 PLEKHA1 PLEKHA4 PLIN3 PLK1 PLK3 PLK4 PLOD1 PLOD2 PLOD3 PLPBP PLPP1 PLPP2 PLPP3 PLPPR2 PMP2 PMVK PNCK PNKP PNLIP PNLIPRP2 PNMT PNP PNPO POMC PON1 POR PPA1 PPARD PPAT PPBP PPEF1 PPEF2 PPFIA1 PPFIA4 PPIA PPIB PPIC PPIF PPIG PPIH PPM1A PPM1B PPM1D PPM1E PPM1F PPM1L PPM1M PPME1 PPP1CB PPP1CC PPP1R10 PPP1R11 PPP1R12A PPP1R12B PPP1R12C PPP1R13B PPP1R14A PPP1R14C PPP1R14D PPP1R15B PPP1R16B PPP1R1A PPP1R1B PPP1R2 PPP1R21 PPP1R26 PPP1R37 PPP1R3A PPP1R3B PPP1R3C PPP1R3D PPP1R3F PPP1R3G PPP1R42 PPP1R7 PPP1R8 PPP1R9A PPP1R9B PPP2CA PPP2CB PPP2R1B PPP2R2A PPP2R2C PPP2R2D PPP2R3A PPP2R3B PPP2R5A PPP2R5C PPP2R5E PPP3CA PPP3CB PPP3CC PPP3R1 PPP4C PPP4R1 PPP5C PPP6C PPT1 PPTC7 PRAG1 PRDX2 PRDX5 PRDX6 PREP PRG2 PRKAA1 PRKAA2 PRKAB1 PRKAB2 PRKACA PRKACG PRKAG1 PRKAG3 PRKAR1A PRKAR2A PRKAR2B PRKCA PRKCB PRKCD PRKCE PRKCG PRKCH PRKCI PRKCQ PRKD1 PRKD3 PRKDC PRKG2 PRKRA PRKX PRLR PRNP PROS1 PROZ PRP4K PRPS1L1 PRSS2 PRSS8 PRX PSAP PSAT1 PSKH1 PSKH2 PSTPIP1 PSTPIP2 PTDSS1 PTDSS2 PTEN PTGDR PTGER1 PTGER2 PTGER3 PTGIR PTGIS PTGR1 PTGR2 PTGS1 PTH PTH1R PTK2 PTK2B PTK6 PTK7 PTP4A1 PTP4A2 PTP4A3 PTPA PTPDC1 PTPMT1 PTPN1 PTPN11 PTPN12 PTPN13 PTPN14 PTPN2 PTPN21 PTPN22 PTPN23 PTPN3 PTPN4 PTPN5 PTPN6 PTPN7 PTPN9 PTPRA PTPRB PTPRC PTPRF PTPRG PTPRH PTPRJ PTPRM PTPRN PTPRO PTPRR PTPRS PTPRZ1 PTS PUDP PVALB PVR PXK PYCR1 PYCR2 PYCR3 PYGL PYGM QDPR QPCT RAB5A RAB7A RAB8B RAB9A RABGGTA RABGGTB RAF1 RALA RAMP1 RAMP2 RAMP3 RARRES1 RBKS RBP1 RBP3 RCVRN RDH12 RDH14 RDH5 RDH8 RDX REG1A REN RENBP RETSAT RFK RIDA RIOK1 RIOK2 RIOK3 RIPK2 RIPK3 RIPK4 RLBP1 RNASE2 RNASE3 RNASE4 RNASEL RNGTT ROCK1 ROCK2 ROR1 ROR2 ROS1 RPIA RPS6KA2 RPS6KA3 RPS6KA4 RPS6KA5 RPS6KA6 RPS6KB1 RPS6KB2 RPS6KC1 RPS6KL1 RSKR RSL24D1 RTCA RXRA RXRB RXRG RYK RYR1 S100A11 S100A13 S100A2 S100A4 S100A7 S100B S100G S100P SAA1 SACM1L SAR1B SAXO4 SBF1 SBF2 SBK1 SBK2 SCARB1 SCGB1A1 SCN1B SCN2A SCN2B SCN3A SCN4A SCN4B SCN5A SCN9A SCNN1A SCNN1B SCNN1G SCPEP1 SCTR SCYL1 SCYL2 SCYL3 SDF2 SDHA SDS SDSL SEC14L2 SEC14L3 SEC14L4 SELE SELP SEPSECS SERPINB3 SERPINB6 SERPINC1 SERPIND1 SFTPD SGK2 SGPL1 SGPP1 SH3KBP1 SHARPIN SHMT1 SHMT2 SHPK SI SIGLEC1 SIGLEC7 SIGMAR1 SIK1 SIK2 SIK3 SIRPA SIRPD SIRT3 SKP1 SKP2 SLC12A2 SLC12A3 SLC12A7 SLC13A1 SLC13A2 SLC13A3 SLC16A2 SLC16A3 SLC16A4 SLC16A5 SLC16A6 SLC16A7 SLC16A8 SLC18A1 SLC18A2 SLC19A2 SLC19A3 SLC1A1 SLC1A2 SLC1A4 SLC1A6 SLC1A7 SLC22A11 SLC22A4 SLC22A5 SLC22A6 SLC22A8 SLC23A1 SLC25A10 SLC25A12 SLC25A13 SLC25A15 SLC25A18 SLC25A2 SLC25A20 SLC25A22 SLC25A29 SLC25A4 SLC25A5 SLC2A2 SLC32A1 SLC38A3 SLC3A1 SLC5A6 SLC6A1 SLC6A14 SLC6A2 SLC6A3 SLC6A4 SLC6A5 SLC6A7 SLC6A8 SLC6A9 SLC7A1 SLC7A11 SLC7A2 SLC7A3 SLC7A4 SLC7A8 SLC7A9 SLC9A1 SLCO2B1 SLK SMG1 SMOX SMPD1 SMPD4 SMS SNAP23 SNAP25 SNRK SNRPA SNU13 SNX3 SOAT1 SOAT2 SOD1 SORCS3 SORD SPHK1 SPHK2 SPHKAP SPINK6 SPIRE2 SPR SPRYD3 SPTBN1 SPTLC1 SPTLC2 SPTLC3 SQLE SRC SRMS SRPK1 SRPK3 SRR SSB SSH2 SSH3 SST SSTR1 SSTR2 ST14 STK10 STK11IP STK16 STK17A STK17B STK24 STK25 STK26 STK3 STK31 STK32A STK32B STK33 STK35 STK36 STK38 STK38L STK39 STK40 STKLD1 STMN4 STRADA STRADB STYK1 STYXL1 SUCLA2 SUCLG1 SUCLG2 SUCNR1 SULT1A1 SULT1B1 SULT2A1 SUOX SV2A SYN1 SYNC SYT2 SYTL4 TAB2 TACR1 TAF1 TAF1L TAOK1 TAOK2 TAP1 TARS1 TARS2 TAT TBCK TBK1 TBXA2R TBXAS1 TCN1 TEC TEK TESK1 TESK2 TEX14 TFF2 TFPI TGFBR1 TGFBR2 TGM2 THAP12 THNSL1 THRA TIE1 TK1 TK2 TLK1 TLK2 TLL2 TLR2 TLR7 TLR8 TMLHE TMPRSS15 TNFSF11 TNFSF13B TNIK TNK1 TNNC1 TNNC2 TNNI3 TNS2 TOP1MT TP53RK TPD52L3 TPH1 TPI1 TPK1 TPMT TPSAB1 TPSB2 TPTE TRAPPC1 TRAPPC3 TRAPPC4 TRAPPC5 TRAPPC6A TRAPPC6B TRDMT1 TREM1 TRIB1 TRIB2 TRIB3 TRIM24 TRIM28 TRIM33 TRIO TRPA1 TRPM6 TRPM7 TRPM8 TRPV1 TRRAP TSKS TSPO TSSK1B TSSK2 TSSK3 TSSK4 TSSK6 TST TTBK1 TTBK2 TTK TUBA1B TUBA3C TUBA4A TUBA8 TUBB1 TUFM TWF1 TWF2 TXNDC12 TYK2 TYR TYRO3 TYROBP UAP1 UBC UCK1 UCK2 UCKL1 UGCG UGDH UGP2 UGT1A9 UGT3A1 UHMK1 ULK1 ULK2 ULK3 ULK4 UPP1 UQCR10 UQCRB UQCRQ UROD VAMP1 VAMP2 VARS1 VDAC1 VDAC2 VDAC3 VKORC1 VKORC1L1 VRK1 VRK2 VRK3 VTN VWF WARS1 WARS2 WDSUB1 WEE1 WHR1 WNK1 WNK2 WNK3 WNK4 XYLB YARS1 YARS2 YES1 ZAP70 ZC3HC1 ZFY ZMYND8

Column: media-4.xlsx-Sheet1-up-regulated_targets
Caption: Extended Data Table 4: Results from CUT&RUN experiments. BRD2 direct targets that are up- or down-regulated in the BRD2 knockdown condition identified by the BETA analyses are listed. Columns are up-regulated targets and down-regulated targets
Genes (138): AAMDC ABL2 ACP6 ACTN1 AK4 ALCAM AMIGO2 AP1S2 BICC1 C2CD4B CABIN1 CAST CAV1 CBX1 CCDC148 CCNB2 CCNF CCS CDC20 CDCA7L CDH3 CDK14 CFDP1 CKB CLDN3 CLIP4 COL18A1 CPNE1 CTSD CXXC1 CYB5R2 CYP1B1 CYP24A1 CYTH3 DCBLD1 DNAJB6 DSC2 EEF1D EFR3B EIF2AK4 EIF3L ETS1 F8A3 FABP5 FBXO32 FILIP1L FTL FUT8 GAPDH GCAT GDE1 GJC1 GLUL GPS2 HMMR HSP90AB1 IFFO2 IGF1R KIFC2 LAMP2 LCN2 LEPR LFNG LIMS1 MAP3K1 MAP3K14 MCAM MICALL1 MICB MTCH1 MTUS1 MXI1 MYADM NFE2L3 NKX3-1 NPM1 NRBP1 NUAK1 OAZ2 PAIP2 PAQR9 PCDHGC3 PCYOX1 PDGFB PDLIM4 PEG10 PLD1 PLEKHB1 PLOD2 PNKP PPP1R18 PPP2R5D PRCP PRICKLE1 PRPF4 PRSS23 QKI RANGAP1 RBMX RNASEH2C RNF181 RPL10 RPL12 RPS10 RPS10-NUDT3 RPS2 RTKN2 RUNX1 RXRB SBF1 SCIN SLC26A2 SLC39A7 SNX24 SORD SPECC1 STMN1 SULT1A3 SUN2 TAF11 TBC1D3L TFCP2L1 THBS1 TNIP1 TP53 TPI1 TRIM2 TRIO TUBB3 UBTD1 UGT8 VAT1 VIM VKORC1 WFDC2 WNT7B YBX1 ZZEF1

Column: media-4.xlsx-Sheet1-down-regulated_targets
Genes (206): ABHD17C ACSL5 ADAP1 ADAR ADM2 AGMAT AGR2 AHR ALOX5 ANXA4 APOL6 ARL14 ARSB ATP13A4 B3GNT3 BAIAP2L2 BANK1 BCAS1 BHLHE41 BRD2 CA12 CABP4 CACNG6 CARD11 CC2D2A CCPG1 CD22 CD82 CDC42BPA CDC50B CEBPG CEP170B CFB CHRAC1 CHST4 CLDN23 CMPK2 COBL COPS7A CORO2A CREB5 CTTN CYP4V2 CYSTM1 DDX60 DIP2C DSEL DTX3 DUSP1 DUSP5 DUSP6 EEPD1 EGR1 EIF2AK2 ELOVL6 EN2 EPAS1 EPHA2 EPHB4 EPS8L1 EPS8L3 ESRRA ETV1 F2RL1 F3 FA2H FNIP2 FOS FOSB FOXA3 FXYD3 GALC GFPT1 GREB1L GRIN2A GUCD1 HELZ2 HES1 HID1 HIGD2A HK2 HNF4A HOXA11 HOXC6 IBTK ID1 IDI1 IFIT5 IFITM1 IFITM3 IL1RN IL20RA IL32 ISG15 ISG20 ITGA2 ITGB5 ITSN2 KAT5 KLK11 LGALS4 MAP2K3 MAPK11 MBNL3 MBP MCU MGLL MICAL2 MID1IP1 MID2 MOCOS MUC20 MUC5AC MX1 MYH14 MYO5C NDUFC2-KCTD14 NHERF1 NMI NMNAT3 NPC1L1 NT5C3A OCIAD1 ONECUT3 OXCT1 PADI1 PAK1 PARP14 PARP9 PCDHGA1 PDE4D PDZK1IP1 PER3 PHF11 PLAU PLBD1 PLCL2 PLLP PLS1 PPP1R15A PSAT1 PSPH PTGS2 RAPH1 RBMXL1 RDH10 RGS2 RHPN2 RIN1 RTP4 S100A14 S100A6 S100P SAMD13 SCX SDCBP2 SFTA2 SFXN1 SH2D4A SH3TC2 SHROOM1 SLC16A5 SLC35F6 SLC44A4 SLC6A14 SLK SLPI SNRPA1 SOCS3 SPAG1 SPIRE1 SPNS2 SPOCK2 SPTSSB ST6GALNAC1 STAT1 STC2 SYCP2 SYK TACC2 TESC TGFA TM4SF4 TMBIM1 TMEM184A TMEM238 TP53I11 TRIB3 TRIM14 TRIM41 TRIOBP TSKU UNC13D UNC5A USH1C VPS36 WDSUB1 XBP1 XPOT ZBTB47 ZBTB7A ZDHHC14 ZFP36L2 ZHX2 ZMYND8 ZNF706
